Paper: PMC10080527
Source: Rummagene, which extracts columns of genes from supplementary tables. Genes are given as human symbols even where the study used another organism, and not in the table's order.

Column: 705_2023_Article_5766.nxml--Gene
Caption: domain (NOD)-like receptors (NLRs), were examined during the early stages of IAV infection (Table **3**)  Genes related to pathogen recognition with altered levels of expression during IAV infection4 hpiTLR3MYD88TRIM21RIG-I(DDX58)MAVSNLRC5NOD2
Genes (7): MAVS, MYD88, NLRC5, NOD2, RIGI, TLR3, TRIM21
